Source: Rummagene, which extracts columns of genes from supplementary tables. Genes are given as human symbols even where the study used another organism, and not in the table's order.

Genes (9): PLAC8, GATAD2A, C6, DNMT3B, EPPK1, C3, DDX53, C7, C5
Column: 41467_2022_29365_MOESM4_ESM.xlsx-SI_Fig_3-target_site; 41467_2022_29365_MOESM4_ESM.xlsx-SI_Fig_4-target_site; 41467_2022_29365_MOESM4_ESM.xlsx-SI_Fig_6c-target_site

Genes (10): C3, DNMT3B, DDX53, C5, C2, EPPK1, NANOGP8, PLAC8, C4A, C6
Column: 41467_2022_29365_MOESM4_ESM.xlsx-SI_Fig_5-target_site

Genes (5): HIRA, VSIR, SEMA4D, RP1, PRPF31
Column: 41467_2022_29365_MOESM4_ESM.xlsx-SI_Fig_6d-target_site

Genes (6): DDX53, C5, C6, GATAD2A, C7, C3
Column: 41467_2022_29365_MOESM4_ESM.xlsx-SI_Fig_7-target_site; 41467_2022_29365_MOESM4_ESM.xlsx-SI_Fig_10-target_site

Paper: PMC8964698
